Source: Rummagene, which extracts columns of genes from supplementary tables. Genes are given as human symbols even where the study used another organism, and not in the table's order.

Genes (177): FCHSD2, PKIA, SOX6, OTUD7A, RIPOR2, GREB1, KIF1B, SRSF3, ANKRD12, PEG10, TUBB2B, ST6GALNAC5, RBP1, CALM1, RPS10, MYO1D, SRRM3, BTG1, RPL5, MMP2, RPL34, NRXN1, DCLK2, MLXIP, RPL17, EIF4A2, HMGN2, ARG2, ID2, WWTR1, MT-ND6, TCEAL2, MT-ATP8, SLAIN1, PDGFRA, HNRNPK, MT-ND4, HIP1, A2M, PHACTR3, CSMD3, ZNF704, MAPT, MT-CO2, FAU, MAN2A1, TMEM196, MEGF11, DCLK1, DYNLL1, MAML2, KCNIP4, TANC1, HECW1, ADGRB3, SERF2, ADRA1A, NCOR2, TRPS1, C1QL1, SLC41A2, FEZ1, TSPAN7, NAV3, CALR, FRY, N4BP2L2, XKR4, AKAP13, UPP2, CD63, MT-ND3, FAT1, HSP90B1, PLCG2, TERF2IP, PDIA3, CHST11, SUMO2, GABRB3, GJA1, HSPA5, TUBB2A, RPL14, SLC4A4, RPL26, RPS29, AMER2, CUX1, RPL35A, TRIM36, MT-CO3, ACTB, CLASP2, STARD13, FBLN1, LDLRAD3, KCND3, FLNA, MRC2, H1-3, TMEM179, YWHAE, NPY, STXBP5L, PET100, PTPRZ1, SPOCK1, COL1A2, PPFIA2, RPS13, NSD3, NDUFA11, DGKB, SHROOM3, DTNA, TLE1, MT-ATP6, GPR137C, RPL30, MARK1, CTNNA2, VAMP2, GFRA1, SLC1A2, STMN1, NOTCH1, MT-CYB, FBXL7, EIF1, RPS25, RGS20, ANKS1B, CCDC82, RBMS1, BSCL2, SNAP91, PURG, SGIP1, KCNB1, RPL21, RPS6, SMOC1, SLC8A1, LRRC7, CCSER1, CITED2, NSG1, RPL24, ZNF536, CCNI, NACA, MEIS2, SEZ6L2, CALD1, DUSP8, CDH2, SHOC1, ST7, IQCJ-SCHIP1, HNRNPM, SSBP2, STMN2, NKAIN3, ROMO1, EEA1, RPS3A, STMN4, PARD3, FUT9, TANC2, SH3BP4, RPL9, LHFPL6, ITGB1, UNC79, GNG3
Column: 44477_2025_2_MOESM1_ESM.xlsx-abeta_DEGs_neurons-gene

Genes (258): RPL10, PSAP, FXYD5, CCL2, AXL, EEF1D, ATP6V0B, FAAP20, RPL37, TXNIP, AIF1, ANXA5, RPS8, S100A12, S100A4, MARCO, RPS5, FCGR3A, MT-ND3, TSPO, HNRNPA1, UBA52, PYCARD, RNASEK, POLR2I, MT-ATP6, CTSZ, DPYSL2, S100A8, DPM3, RPS27, YWHAB, MT-ND5, RPL28, MT-ND4, IFITM3, HLA-DMA, C3, IFITM2, ALKBH7, S100B, IGSF6, GLRX, ASAH1, CCL4, SPRED1, IDH2, CST7, NCKAP5, IGFLR1, LSM7, RPS15, PKM, SLC9A9, CD9, TMEM70, HNRNPA2B1, CALM1, RPS2, EIF4G2, RABAC1, RPL11, MT-CO2, SESN3, ARHGAP15, RNASE2, GSTM3, FTH1, CIB1, EMP3, ZNF804A, DNAJA1, MSR1, MT-ND2, CD163, OXA1L, PDIA3, GPX4, ANP32B, GSTP1, HSP90AA1, HLA-DRA, C12orf57, MT-CO1, TMEM176A, RPL36, RPL34, CXCL16, SH3BGRL3, IER2, HLA-DPA1, ANXA1, MZT2A, CORO1B, GALNT6, HNRNPDL, CD68, MT-ND4L, MT-ND1, EIF3G, S100A6, TMEM176B, NDUFS7, MYL6, RPS21, RPL29, ATP5MC3, TKT, MS4A4A, HLA-DQB1, GRN, LIMS1, TMEM258, CTSH, ACTR3, YWHAH, CKLF, GAS7, GCHFR, RIPOR2, RPS9, PKIB, IFI6, IER3, MZT2B, RACK1, LGALS1, PIK3AP1, LCP1, PSME2, NDUFB3, RPL23, NICOL1, MT-CYB, EEF2, PLTP, ARHGDIB, BST2, RPL12, COX6B1, RPL18, CIMAP1B, SAMHD1, MT-CO3, RPL41, RPL35, ICAM1, UBXN1, FAU, RPS14, PGK1, RPL27A, RPL18A, RGS10, HINT1, RPL30, RPL39, CD14, PPIA, NQO2, CD48, CSF1R, CST3, TOMM7, HNRNPM, HLA-DPB1, COX4I1, TESC, HLA-DMB, HLA-DRB5, TCN1, ATP5F1D, MMP9, SPP1, CTSD, TUBA1A, CD36, ELOB, PGLS, DNAJC4, COXFA4L3, CCNI, COX6C, ADA2, RPS15A, TPP1, HSP90B1, SLC39A8, RPL35A, COTL1, ACTB, SLC25A6, TRAPPC5, SRGN, FUCA1, ITM2B, BLVRB, GM2A, CYP51A1, C19orf53, DRAM1, HSPA8, PFDN5, TYROBP, SIGLEC7, BLOC1S1, RPS16, ITGAX, PLBD1, CYP1B1, RPSA, FAM174C, CALR, ATOX1, RPS26, PILRA, CD63, CFL1, HNRNPA3, SPATA6, SRSF3, FSCN1, C1QB, GAPT, PRMT2, EIF1, KCNQ3, VPS28, EIF5A, KRTCAP2, MT-ATP8, CD52, MT-ND6, TUBA1B, PFN1, HDAC9, HLA-DRB1, TIMP1, ZEB2, ANKRD13D, ENO1, CD74, CD37, FCN1, RPS28, MSN, CD302, RPS11, G0S2, RPS19, NAP1L1, TIMP2, SSR4, PGD, HSPA5, RPL8, DBI, EIF3K
Column: 44477_2025_2_MOESM1_ESM.xlsx-abeta_DEGs_microglia-gene

Genes (52): RPS29, HNRNPK, PET100, VCAN, ID3, MT-ND4L, CTXN1, NDUFA3, RPS10, RPS28, LEMD1, NARS1, YWHAE, SQSTM1, SYT14, PRKD1, TMCO1, DNAJA1, MT-ND5, RAD51B, PLCG2, XPR1, APEX1, HNRNPAB, MT-ND3, MT-ATP8, ROMO1, BEX1, EZR, NDUFB1, RPL9, ST13, ACTB, TPM4, MT-CO3, ATP5ME, MT-CYB, RPS27, TPM3, CALM2, GHITM, RPS25, HMGN1, MYL6, SAT1, C11orf58, PPA1, EIF3J, CLU, ZEB1, RPS21, FLNA
Column: 44477_2025_2_MOESM1_ESM.xlsx-abeta_DEGs_astrocytes-gene

Genes (2046): TVP23C, PRMT9, BRD1, LPAR5, MRPS9, DMAP1, PRPF19, SMIM10L1, HNRNPR, PILRA, CIB1, TMX3, TMEM102, PSMG1, FABP5, ACIN1, GAB1, ANKRD22, SMARCC1, SLC25A53, NPL, MFAP3, RDH13, CTSD, STEEP1, DRAM1, SNX3, PKIB, SLC35A5, HTR7, TLR2, DLG4, RING1, SIRT5, COMMD3, GORAB, ANKDD1A, ATP5MG, TOMM20, PNPT1, PEAK3, HLA-DMA, INPP5K, PCNT, NFU1, RPL37, B4GALT1, AP4S1, SOD2, PER3, ADCK5, HSPA8, TIA1, MRM2, EIF1, EIF2AK2, LUC7L3, RPL31, ZNF155, CCDC14, ABHD8, ARMH4, INSYN2B, SESTD1, HMGN2, XRCC6, DNAJC4, RPL13A, RPL36A, TUBA1B, MT-ATP6, GOLIM4, RFWD3, ZNF675, NIPSNAP3A, HSPA5, EDF1, SLFN11, ATP6V0D1, TCP11L1, MED27, DPYSL2, SLA, STXBP3, HSPH1, TOP2B, COX7C, HDGFL2, ELK3, TOPORS, PTGFRN, SSB, SMC1A, TMEM91, ACSL1, ZNF276, TUBB, GSPT2, DPY19L1, POMZP3, RGS10, WDR83, PGRMC1, CEP128, SCLT1, ST18, CCT7, GRN, TSLIG3C, DHX40, RBBP8, NUBP1, PRMT5, EBI3, ARPC5, SPRYD7, NDUFB3, ARHGEF9, ZNF800, ELMO2, TMEM176B, MYO1D, TLR4, FBXL3, NUP37, RNASET2, TOP3A, HNRNPH3, CST3, ARCN1, NR6A1, SLC25A6, TREM1, THAP5, CENPP, APBB3, ZNF511, TSC22D2, GFM2, USP37, BBLN, DENND3, RBM45, MCMBP, PATL1, RAD51C, MRPS21, TIPIN, PCNX2, CNTLN, MBD1, PITRM1, DPM3, CRY1, BCAP29, TCEA2, EIF4A3, VAMP4, NIPAL2, ANKZF1, RPS3, FAHD2A, IER2, CSF2RB, CDK9, UQCRQ, ZRANB3, H2AC6, CPD, GFM1, ACAT1, TTYH3, SLX4, GNB2, SNX7, SLC66A1, COPS4, COQ9, CDKN1C, CTPS1, CYLD, C1QB, KCNMA1, PTCRA, ABCD1, APOBR, TFDP1, KCNQ3, P2RY6, CEP44, LIMS1, MPPE1, TRIM26, NSMCE3, TMUB2, COX11, MRPL38, VTA1, C2orf69, NDUFA12, SSRP1, CAPN15, ZNF605, ASF1A, SNX19, S100A8, ADORA3, RBM25, ALDOA, THAP7, SERINC3, CD163L1, ACP2, DNAJB9, MED22, TPR, ZNF331, RPS27, TFG, PSIP1, MAP3K14, PCLO, NAPRT, RPL26, TRA2B, SLBP, MT-ND4L, SFPQ, MT-ND2, SELENOT, RBAK, DCTN5, MT-CO1, EXOSC9, FAR1, ZNF626, NT5DC1, PGLS, GPR84, CDK17, IFI6, CETN2, COG7, JMY, LHFPL2, TRA2A, MT-ND3, MICOS13, RPA3, SPP1, ITSN1, BCLAF1, DYNLT3, DUSP2, BORCS8, TMEM50B, ATP6V1D, SRSF3, TAF8, MT-ATP8, HNRNPH1, MAP3K8, TRMU, ADGRE5, ZNF92, LANCL1, LRCH4, NXT2, RASGRP4, PDLIM7, UBA5, EIF3K, NME7, TEX22, PPP2R3A, TLR6, ATF2, CTSH, SUPT7L, RPS20, ZNF532, FAU, WDR74, ZNF41, FAM110B, CALHM6, MFSD1, DIMT1, UGP2, GTF2H1, CCNG2, TIMP2, CCDC9, DPP3, LYSMD3, TNFAIP2, CD302, OPN3, SLFN12, LIN54, FCHO1, RBM39, PAFAH1B3, POLM, LAMC1, ENPP2, HLA-DPA1, LANCL2, MTERF1, AP1S1, ROGDI, CENPC, TCEANC2, MMP24, RPSA, RAMAC, COX20, BAZ1B, DHX9, CASP8AP2, EML3, MTX1, COPS5, ATOSB, PCK2, RPS11, COMMD9, ABHD14A, LGALS1, ACLY, DNAJC3, SLC35F6, PRKCH, RPS19, STRBP, P2RY11, MAPRE2, PSMA4, ITGB3BP, LEO1, IFITM2, PRKDC, IER5L, MTMR2, POLA1, BRD8, SAMD9, TARS3, BNIP3L, KRABD4, ALKBH4, FADS2, TJAP1, KRT10, HMGN3, SLC16A7, ARL6IP4, LYSMD2, HMBS, CLEC5A, EEF1E1, KLF6, DDB1, PARP2, GCLM, C19orf53, TBCEL, B3GALNT1, C2orf68, SIN3A, MYL5, TBPL1, RNASE2, FOLR2, GK, RPS8, TSNARE1, MOAP1, SEC61G, MORF4L2, PSMD1, POLR1F, HP1BP3, AGBL5, TM2D3, FBXL18, LDAH, MAN2B2, TOR1B, CAST, EPB41L3, ZSCAN25, XXYLT1, RIDA, CAND1, PTMS, PGD, MT-ND1, FKBP3, TESK2, RPA1, HDX, SEPTIN7, LRRK2, RB1, CAMSAP1, ATP5MC3, SEC61A2, PRMT2IP, C1orf162, NDUFS7, DTYMK, SEPTIN2, ABHD17B, RPL38, UBE3D, ELAPOR2, TZMP1, UBB, VPS50, CACYBP, EEF1AKMT4, ZNF579, USP42, IFT25, SQOR, SLC5A3, NQO2, BOLA3, ZEB1, NSMF, OXCT1, VPS28, CHSY3, ACTR3, PITHD1, ITGA6, FDX2, PHC2, RTL8C, SLC25A32, RNF5, DLD, CCDC25, TMOD3, ZNF235, GID4, YIF1B, BCL2, ZNF224, CHST12, CKS2, CD68, HDAC9, SRRT, ADISSP, MAP3K13, VRK1, PCBP3, NTHL1, HYOU1, STK11, CENPW, TP53BP1, ADAT2, NADK2, ZDHHC24, SCARB2, PLIN3, CEP152, MARCO, URGCP, ZNF600, BAG3, IL17RA, PHB2, SEC22B, TMEM135, PRADC1, LSM5, BAG6, ATF7IP2, AKT1, MAP4K5, MZT1, BDH1, NEK3, SMAD1, SLF1, ZBTB1, GLRX5, RPS15, MRPS2, ZBTB48, HSP90AA1, ATP6V1B2, H1-3, UBR7, EDNRA, S100A6, SUPT16H, SMS, CEP135, LEPR, MYCBP, TAFA2, CLEC12A, CBR4, ARHGAP15, GCSH, PRRC2A, SSBP1, ST6GALNAC4, DBI, AKAP6, WDR53, AUH, TMED1, SLC39A9, PUDP, RPL23, RPL10, BTBD2, OSTM1, CYP2S1, SPATA6, CNOT11, HAT1, SERPINH1, STK25, ERBIN, MEGF8, KLHL7, STARD13, FUBP1, POU2F1, CISH, ARMC6, GSTP1, MRC1, IER3, VAC14, NETO2, MOSPD1, MPC2, RPL41, TIAM2, ZNF496, ETV1, RRAGC, HEXD, ANKRD23, ZNF432, CRAT, SLC46A3, FSCN1, TMEM117, MTA2, RFC4, IQSEC1, ATP6V1H, HNRNPL, PICK1, NAA50, ARMC2, INAFM1, BPNT1, GATD1, REPS2, RRP15, TOPBP1, PPIH, NUDT6, CALU, HSPA13, CCNI, RHNO1, THAP4, CYP1B1, ARL2BP, FAM13B, CHORDC1, RBX1, PSMA6, IGF2BP1, RPS6KB1, SS18, RANBP1, PABPC1, EID1, YWHAH, DDX39A, COQ5, TIMP1, RPL28, LMBRD2, PON2, HAUS6, FADD, BIN2, ATG16L1, UBA52, PCNA, ENTR1, YARS2, ZFTRAF1, NOXA1, MRPS18C, EIF4G2, DCAF13, MCM3, MVB12B, SHPK, BRMS1L, FCGR2A, MRTO4, KLF10, HOOK2, HMGCR, MAP3K4, GALK2, TMEM70, MPRIP, BZW1, SPRYD3, MMP9, EIF3G, UQCRB, SPATA1, HNRNPA2B1, EIF4EBP3, RPS2, PTGER4, GOLGB1, COX6B1, MAFF, DYNC1LI2, TMEM11, DCLK2, BYSL, RPL39, PURA, CISD2, MTHFD1, MED9, NCOA7, PLEKHG2, ENY2, NBN, STMN1, PITPNM1, GIPR, GLUL, POLR3F, ATN1, MMD, ATP10A, GAS7, GALNT4, SLC25A44, LINS1, MAN1C1, CDK5RAP3, CKAP2, ZNF75D, CTSS, BBS7, ECHS1, TMEM203, GNG2, METTL8, TMEM41B, ABHD12, EXOSC10, TMEM120A, ODF2, PCDHGA10, NME4, NLRX1, INIP, DHFR, DUT, C12orf76, SPIRE1, LMNB1, CD63, CHEK2, DZIP3, XAB2, PHF6, PRRC1, TUBB4B, FLCN, RAB34, WDR48, HDGF, ATAD3A, PCBD2, NPRL2, PHTF1, NPC1, FTH1, DCTN6, ADA2, MCRS1, WDR59, COMMD2, AVEN, SPRING1, GM2A, TFDP2, FARP1, BARD1, TPP2, SCCPDH, MRPL42, PLXND1, HDAC3, GIPC1, DLAT, SLC44A2, RBM42, PPIL1, MED29, PHF10, RPL37A, BMI1, ZNF333, RIN2, ACER3, ITGAX, SERPINB6, DTNA, ICAM1, ZNF639, TM7SF2, PRXL2C, CAMTA2, LILRB3, FLOT1, RND3, TOX, COPS2, ZNF44, PAQR3, CPNE8, PFDN5, HSPE1, TNPO2, GPN3, LGMN, VPS26A, TENT4A, RPS26, MID1IP1, LUC7L2, TAF10, COXFA4, NICOL1, SESN3, CLK1, MED23, CD37, DNMT1, RYK, TSPAN3, FKBP14, ABCC10, DAPP1, SYNE2, MLEC, MT-ND5, ARSB, MAP1S, TNFSF10, NCAPD2, ANXA1, ENDOV, TFAM, EFL1, EBNA1BP2, LRRC23, HMGB1, NUS1, TTC5, MTNAP1, PHF19, CNNM2, REST, MRPL13, TRMT10C, CD36, CYB5D2, NFKBIL1, VSIR, KRAS, ABT1, CD151, EZH2, MT-ND4, MPND, POLE4, WDR11, SP140, SMARCB1, PPM1H, SERTAD3, ZNF804A, COX4I1, C12orf75, TMEM268, FANCD2, NOP53, LDHA, CEP295, DUSP1, ALG8, SLC18B1, EXD3, MCM5, PARVB, IPO11, PCMTD2, GCHFR, MT-CO2, ILF2, IFITM1, KPNB1, EPHB3, RRM1, HMGB2, NBEAL2, WARS1, PARP1, DHRS4, DAB2, ZNF551, RCC1L, CALM1, TMEM242, TNFRSF8, SGPL1, HBP1, ZNF66, VRK2, GOLGA1, HIGD1A, ELL2, MBD4, TMCO6, RFX2, MBD6, CTDP1, BMS1, ZNF573, FEM1B, DHRS4L2, FDXR, PDIA3, FMC1, UBXN1, PRPF38A, RNF8, GLI4, NCOA2, MYO19, USF1, RFC2, DCAF11, RCAN1, RPL8, SLC9A9, ZNF251, DPH6, C11orf24, WSB2, THRA, SLC39A8, DLG2, PLB1, IFITM3, RAN, RNF220, HPGDS, CCDC50, FANCM, SAR1B, SLC16A10, PRAM1, MT-ND6, TCF25, RASGRP2, PAOX, POLH, WDTC1, IFNAR1, SMG8, COQ2, PDIA4, ARL8B, RFC3, MACROD1, ECHDC1, ACTR6, VAMP5, TAP2, ARHGDIB, TCN1, RAB3D, LIPA, MSMO1, GBGT1, ANKMY1, INTS7, LSM12, POLR2I, KMT5A, KXD1, PDK1, PLEK, KAT7, RNASEK, FBXL19, TUBB2A, PPP4R2, SNAPC4, BLOC1S1, TUBA1A, ANKRD36, RUFY2, IDI1, SRSF2, RASSF8, AMPD2, ZNF274, PPIA, CSTPP1, OGG1, ARFGAP1, APC, PALS1, RPN1, PIGBOS1, PDCD6, LIN52, EIF1AX, ANKRD13D, SLC50A1, ARSA, MGAT2, TUBG2, DNAJC9, CACNA2D4, IL18R1, GTF3C5, PRMT2, MYADM, TUBA1C, SLC2A11, CRELD2, PLEKHA5, HSP90B1, RBM28, PDCD4, SMARCC2, ZFAND1, DPH5, FAHD1, HDAC7, CFAP20, COA7, PYGO2, UCHL3, SCAMP1, PHAX, SIGLEC11, FRMD8, ZNF561, FASTKD5, TESC, BANP, RIGI, PPP2R5A, CREB3, NR1D2, PPM1L, CD300C, EEF2, NAT9, BMF, FLAD1, ZNF43, USP53, SUZ12, STARD9, SPTBN1, CEP15, GPANK1, SLAMF7, TNFRSF10C, STK39, NMI, TPMT, HTRA1, ZNF862, CD59, HEATR6, BLZF1, OCIAD2, RBFOX2, CDC42SE1, DCAF16, RPRD1B, TRUB2, BCL2A1, GALE, PNPLA8, PEA15, GNB4, C11orf21, ODC1, TOMM34, TBC1D20, PCED1B, DEXI, LRRFIP2, GADD45A, MZT2A, CENPX, CD300E, TMEM63C, LTO1, C2CD2, GNE, CCSAP, CMAS, UBTD1, SFXN5, HNRNPA1, PLD3, SLC1A3, CNDP2, TNS3, RPL12, PARM1, SREBF1, LRRC59, WASHC3, ALKBH7, HERPUD1, TSC22D4, ORC3, SAAL1, MYC, CFD, SQLE, PIAS4, SPHK2, KRTCAP2, MRPL41, PDE12, ZNF692, SLC41A2, TRAPPC6B, ABRACL, RNF41, HVCN1, EGR1, ARL5B, GNL2, PSMA5, EOGT, CLK3, SMPD4, PTGR3, YWHAZ, PDE4D, SGSM2, HAUS2, FASN, HEMK1, BSDC1, CDC14B, HLA-DQB1, USP19, KPNA2, SP4, GLIPR1, CC2D1A, DENND5B, PSMD2, UBAP2L, TST, ZNF718, MAGOHB, LAPTM5, CEP162, LRG1, TOGARAM1, TMEM94, SRR, PNN, GTF3C6, GMNN, CCNYL1, C3, SCD, ANXA5, NOL9, CLHC1, FDPS, NSD2, CADM1, ARHGAP24, NFATC2IP, PACRGL, ZNF263, PRPSAP1, NAPA, FADS3, CFP, INCENP, CTSZ, PSMB1, BBS2, VEZT, ALMS1, DNAJA1, AP1S2, SAP130, ELAC2, GPN1, MS4A4E, PCNX4, CHUK, LSM3, SULT1A1, ICMT, ZNF81, DISP1, EXOC5, TMEM234, DNASE2, ING3, SLC37A4, NRAS, ZBTB24, ERH, MANF, RRP36, ANKRD28, DRG2, CCDC85B, SPRED1, ZKSCAN8, SLC19A1, PSMA2, TMEM41A, GOLGA2, LAMTOR3, KLF9, H2AC20, SELENOI, MTRF1L, NUDT12, PRKX, RUSF1, NEDD1, THEMIS2, STRAP, VSIG4, DNAH1, STK16, ME1, SRSF7, ECT2, EPB41L2, DCUN1D4, LMNB2, UBE2Q2, MRI1, ISCA2, PCED1A, TMEM175, CCDC18, TLR10, UBA6, GOLGA3, RPS18, NSFL1C, RPL15, NDUFV2, POP7, GIGYF1, STXBP4, ZDHHC14, RPS5, NASP, CHI3L2, AXIN1, ARAP3, STX2, PPME1, SPSB2, WASHC1, SUMO1, OPRL1, ARFRP1, PRELID1, RPS14, D2HGDH, SLC66A3, PDRG1, NLGN4Y, RAD18, SMC6, PABPN1, INTS11, FAM107B, B3GALT4, EMILIN2, HNRNPA3, INTS13, ELOA, TMEM106B, MRFAP1L1, MYO1E, MCC, SNAP47, RNF170, RPS27A, ST3GAL2, MAPKBP1, VCL, CFL1, C1orf56, FCGR2B, DST, RPS9, BAD, RPS17, EDEM1, NRP1, CORO1C, AKT3, KLHDC1, CEP290, CLDND1, SLC25A23, MED10, ANKRD55, RAB13, MCOLN2, TYROBP, MS4A4A, SCRN2, G0S2, DDX31, CDK2AP1, MSH2, FKBP1B, PSMA3, ZNF14, PTPRE, ERCC6, SAMD9L, DERL2, DYNC2H1, PLGRKT, SURF2, FAABTP, GZF1, GSK3A, HPS4, SWAP70, DDX56, STAM, CYB5R4, IFIH1, FUOM, LSM1, ESYT1, ENSA, ALDH3B1, AP3S1, HINT1, PROSER1, SUPT20H, NXPE3, ZNF646, PDE1B, SOBP, FYN, DEF8, NDUFB6, WARS2, USP1, TTPAL, KNSTRN, BLVRB, DTX3L, NOTCH2NLC, ANGEL1, SDHC, ASCC1, ZNF101, XPO1, RNF208, DENND1C, SLC7A8, TCTN3, PDHX, CLIC1, TSLIG3B, CPT2, COMMD8, ZNF428, SLAMF8, TUT1, AAGAB, CCP110, MED6, SRSF10, LY75, TMEM18, SPRTN, LGALS9, IFT54, TAGAP, SLC39A7, MANEA, SPAG16, BCKDHB, UBE2J2, FAM20A, AP1G1, PPAT, C19orf38, RMND5A, CTSC, NBEA, NFKBIE, HACD2, CXXC1, CXCL1, MAFB, RAB3IL1, DVL3, GNPDA1, COX18, FDX1, SERPINB8, GRINA, ERG28, VCP, BANF1, APH1B, PUSL1, SLC43A3, KIF22, DENND2D, RSRC2, ANAPC15, FCHO2, RNF144B, GOLM1, PMM1, NUBP2, ATL3, DHCR24, FAAP20, P2RY12, MLH3, MINPP1, OPRM1, BCAS2, RAD21, SAE1, PSMD11, KIAA1328, RBBP7, TRAF6, WASHC2C, EIF2B4, HIVEP2, ACTL6A, BRD2, DEK, KLHL15, GIMAP5, FBRS, PARP10, ALDH3A2, NAP1L1, CASP3, CHRNE, CEP112, FBXL4, OAZ2, ZNF354A, SRSF8, EEF1D, SSR4, MAP1LC3B, ELP3, VPS33B, BLOC1S2, RIOK3, INPP4B, JMJD4, PLEKHA1, EPS15L1, RBL1, ACAA2, ZGPAT, HEXIM1, SH2B1, PRPSAP2, TIFA, SCAND1, CEP78, FDFT1, UBE2Z, NUDT18, ARV1, MTCL2, MORC2, BABAM1, ABCC5, MOB2, RRP12, PROS1, TOMM7, ZFP90, RPS6KA2, MBD3, PDCL, PRICKLE3, ACTB, COPS3, ACTR10, MICALL1, AMDHD2, LENG9, CALR, C2CD3, CSPP1, ENTPD6, SNX24, SUOX, NUFIP1, SCNM1, HDDC3, PAICS, DBF4, FAM89A, IP6K2, ATP13A1, CARHSP1, UGDH, SNX6, B3GALT6, ZFHX3, PRIM2, PPM1A, UGCG, NUP210, SLC35B1, PLRG1, SLC38A6, LGR4, TIPRL, ANP32E, CCT5, CMKLR1, ZNF740, RCAN3, GBE1, POLD3, EIF5A, PBX3, CPNE1, VAT1, YBX3, SLC37A3, HNRNPAB, MTUS1, ZFYVE26, SYNCRIP, ATAD5, PIK3R6, RACK1, TNK2, C3orf62, HLA-DRB1, MIS18BP1, MAP7D3, RBM7, MAK, GAPT, ALG6, EIF2S1, TSR2, SPTAN1, SSBP2, MTMR14, PRH1, EEF2KMT, NCAPD3, RIMOC1, DNAJC15, PCF11, PTGES3, RPL18, RPS29, TMEM258, BDH2, ERI2, PSD3, EXOSC2, SWT1, HDDC2, AP2S1, IPO5, GPN2, ENO1, ANKLE2, LMTK2, USP12, ZNRD2, PPIL3, FERRY3, BST2, RALA, CDC42BPA, PNPO, STAT1, UBTD2, CCDC186, MAP2K2, PIGR, LCP1, IL1B, MPHOSPH10, MSH6, CAPN1, CPLANE1, HYCC1, PLOD1, ACP6, TMED9, MTMR4, CGGBP1, ARHGAP25, SLC38A7, CD180, SNRNP48, FGL2, FAM174C, ECSIT, LST1, FMR1, LMBR1L, MACO1, STAMBPL1, ITGAE, SMG6, HCFC2, SAP18, PRR11, NEK4, MT-CO3, USP11, MAK16, PFN1, SIGIRR, TOMM6, ZNF174, JPT2, GBA1, DYNC1H1, MBTPS1, PBDC1, DHX16, ZBED1, CASS4, RARS1, RPS16, NCEH1, ITGA5, HMGB3, RNF167, RPS13, CD52, FTSJ1, PIK3AP1, TMEM63B, NDUFA11, RNF19B, SMC2, NUCKS1, ARMCX5-GPRASP2, NAV1, CARF, HNRNPM, TIMM29, WASHC2A, TSC1, SREBF2, UVSSA, TTI1, SLC61A1, MBD5, PEX39, TCEAL9, EIF4G1, EIF3D, GTF3C4, TLR7, METRN, SAMD4B, SYNE1, AMACR, DNAJB1, FKBP1A, NOL11, THAP1, MSR1, METTL25, PTPN2, ICAM3, ZFYVE1, TOM1L2, RBM10, AP5M1, FFAR4, RCN3, MAFG, C17orf67, BRCA1, IMMP1L, PTRH1, TMEM176A, UQCR10, TREM2, MARCKS, HNRNPDL, SLC25A28, ISOC2, POLR3B, RNF31, SBNO1, AASDHPPT, IL6ST, ZNF565, HLA-DRB5, PANK3, ACADVL, SELENOK, ZDHHC13, OXA1L, TEX261, PSMB2, CYSLTR1, YWHAQ, HLA-DRA, RDH11, RPP30, RWDD4, GPSM2, ZNF449, MLLT11, TERF1, IFT80, ZBTB38, TOR2A, ZNF35, MRPL46, RPS28, PIK3R3, SFMBT2, LAMTOR4, SKA2, MSN, RXRB, EHD4, PUS10, ZNF268, GRWD1, TXNIP, GRK2, REPIN1, CIMAP1B, IFT52, HK3, TMEM68, IRF5, VPS13A, MYG1, TSN, RPS21, BRCC3, NAA38, FASTKD4, SRP9, COL23A1, TRAPPC2, TGFBR3L, ELOB, NUP205, BLMH, PDS5B, HMGCS1, CNOT1, CCL3, LSS, RPS4X, SARNP, C12orf57, LMO2, EVI2B, KYAT1, AQP9, PEX1, LYSET, ABCF2, ATOSA, LIG3, SLC71A2, FADS1, HDAC10, PSMC2, H2AJ, TXNDC16, NUP188, DMXL2, VBP1, MACROD2, CYP51A1, SWI5, PPP1R15A, PCLAF, SAMM50, GANAB, ANKRD27, PFKM, LPXN, GSTZ1, NFKBIB, C6orf47, IGFBP4, SAMHD1, SIGLEC7, C14orf93, PGBD5, TBC1D15, MOSPD3, GALNT6, BBIP1, RGS18, PRDX3, BTBD10, PREX2, ASCL2, CTNND1, MAN2C1, MAGT1, FBXL6, SLC27A5, RDX, DCTPP1, CD163, INO80E, RPL18A, RPL32, NACA, SORL1, ZW10, EMP3, ARF5, SEC11C, HSPA4, SIRT3, SRC, MTX2, PIGK, NLN, ERP27, ATPSCKMT, C3AR1, SLC27A4, IL1A, ZNRF1, ASB2, STAM2, ATAD2, TCP1, ZC3H12C, GOT1, SPICE1, ACAP2, ADAMTSL4, MT-CYB, SHLD2, ZNF366, DHX29, CD2AP, RPL35A, SGF29, PSME2, ACO1, ZNF326, FXYD5, AURKA, UBR2, UFSP2, AIDA, SLC39A1, HERC5, GTF2I, ZBTB20, RUNX1, SMC3, CCDC86, CDK14, RABL2B, MYL6, FAM3A, MKNK2, GAS2L3, RPL30, ELP4, BCR, KIF3B, APIP, MSRB1, FCGR3A, ZDHHC6, HDAC2, PGGT1B, H2AX, TWSG1, VDR, SPTSSA, MZT2B, ATP1B1, ZNF10, CLTC, NAPEPLD, SEPTIN11, RPL36, ATG3, CSF1R, AHR, PPM1K, MARCKSL1, CCAR1, TRMO, CKS1B, PROCR, PLTP, NACC1, TXN, VASH1, RPL35, ZSCAN32, NSMCE4A, SGTB, YWHAB, SMCO4, GPR180, RPLP2, SERPINB1, PHF14, CCT2, ADA, ANGPT2, BAZ1A, UGGT2, ULK4, LSM7, PPFIBP2, TRAPPC5, COX6C, EXOSC8, SEPHS2, MX1, NCBP1, RPL11, MCRIP2, SLC12A8, NFYB, DAPK1, GOLGA7, MYBBP1A, ZNF791, CD48, PCBD1, NEDD4L, SF3B4, CTSB, GHDC, ZNF45, DTWD2, CRYBB1, SPATC1L, LAPTM4B, SEC22C, TASL, RPS4Y1, FBXO3, CKLF, ATP5F1D, MRPL47, DNM1, COQ4, KIF20B, PKP4, RPL29, TAF13, CMTR1, C11orf68, PPAN, SMC4, ANKRA2, TBXAS1, HLA-DMB, PDE6D, METTL6, RABAC1, MED31, NBDY, NAGPA, SCARB1, PRIM1, PDZD11, RANGAP1, CDK4, RPS15A, RPL27A, ACAT2, ABCD3, RCC2, RPS10, CTSL, PEAK1, TSGA10, SDCBP, FNIP2, EYS, MCEE, DR1, NAT10, DNAJB11, KTN1, CDKN2A, MYD88, RPP25, MMUT, STEAP1B, HSPD1, MRPL2, NIPAL3, PTTG1, NABP2, TKT, CTIF, PDIA6, EFHD2, CMC2, UPF3B, INSR, APOL2, PSME3, TMEM53, AK6, FAM111A, MRPS14, TFRC, UBE2S, LYRM1, PSEN2, BUB3, GTF2A2, SAA1, LRRC37B, FAM199X, CHMP1A, CCDC28A, MTA3, OMG, CORO1B, GLRX3, PLK3, ITM2B, MCUB, DUSP3, RAB11FIP2, SRSF6, DHRS7B, CCNB1IP1, LSM4, ZNHIT2, CD84, CTU1, SRGN, CERT1, RTTN, BET1L, DENND11, APOE, LATS2, S100A4, GPX4, RPL34, APOBEC3G, CDC123, KAT8, ARFGAP2, DCK, STARD4, PRPS2, GART, ZKSCAN5, UCP2, SPRY4, POLA2, HSF2, LACTB, PYCARD, SANBR, PRPF3, CSE1L, MMS22L, PGK1, TBC1D32, SCYL2, XAF1, SRI, CNIH1, SPATA13, CYB561A3, TACC3, MSH3, DCAF17, CD82
Column: 44477_2025_2_MOESM2_ESM.xlsx-iMGL1_v_ctrl-Gene

Genes (1124): CPEB4, DNMT1, TMSB4X, SBDS, GOLGB1, RDH11, UGDH, PPIA, TBL2, PTTG1, RSU1, HTR7, KLHL24, ARF5, MSR1, HMGN2, CCNB2, WASHC1, MACO1, BARD1, RNF135, ECHS1, RPL12, BCKDHA, PTPMT1, RWDD2B, PLA2G12A, IMPA1, BRMS1, IVD, S100B, CANX, KXD1, GINS2, MTRF1L, COX6C, FCGR3A, SYNE2, PGK1, RPS28, HSPA5, EEF1D, TPX2, EMD, NEIL1, NDUFB3, DHX16, TXNIP, LRG1, PI4K2A, DHRS4, ABHD13, TARS3, RPS19, FKTN, FUS, MRPL32, TMED5, NDUFS7, VPS18, GSKIP, TYMS, DNAJA3, CRYL1, RRAGB, CIMAP1B, TP53BP1, CNEP1R1, CDKN3, ASPM, SLC41A2, WIPI1, SRSF8, MRPL24, CDCA7, CPPED1, PA2G4, MND1, ABCD4, BEX4, DNAJB11, H4C3, DLEU7, PEX11B, GTF2H5, TRIM14, MED23, PEX1, SERINC3, SLC30A1, CDC42SE1, RBL1, CD302, VMA12, LPCAT2, RPS2, DERL2, ACTB, MITF, SNX12, ITGA4, COA3, KIF15, LCP1, MRPL19, METTL25, C1QC, SCCPDH, GGT7, ARV1, ROGDI, RPS15A, ZNF75D, CTSZ, PCLO, EXOSC5, MOCS2, CD14, GCH1, FAM217B, RCAN3, ZSCAN26, BRI3BP, P2RY13, DSTYK, TAF13, LAMTOR5, STMN1, TIFA, FEM1B, CXADR, RINL, INPPL1, MORF4L2, ALDOA, LAP3, CCNA2, MAPKBP1, DNMT3A, ANAPC13, DEXI, ATAD2, NSD2, PTMA, KRABD4, NAA38, LGALS1, NABP1, RNASEK, CENPE, MSI2, GHRL, ZNF595, SLC38A12, ZNF804A, XRCC1, TRIM22, BCL2L1, SCAMP1, NDUFA8, ATP6V1D, RTL8C, SLAMF7, TSC22D2, MOSPD3, MYNN, LYSET, RPL28, PPCS, MORC2, LGALS9, NCAPG, SPRYD7, BRD3, EXOSC3, MT-CO3, COMMD3, EHD4, GRINA, LIN7C, FAM89A, NUB1, RPL36, RPL39, TIMM50, KDELR1, FLOT1, PRAG1, TMEM150A, RPL29, SERTAD1, ASB2, DNAH14, MTERF1, ATOSB, DEPDC1, SERTAD3, ATP5MC3, SPOP, POLR3F, KAT6B, FASTKD2, MYO6, POLQ, AURKB, SNX11, CALM1, KIF20A, MICOS10, MFNG, LGMN, MIMS2, ACSL1, ZSCAN30, REPS2, SPDYE2, RAP2C, NSF, RNF146, TIA1, COX19, BTF3, RIC8A, RPS11, SENP7, PDIA3, TSTD2, FIG4, EBI3, YWHAH, SIGLEC10, CXCL1, TEX264, NOP16, MAD2L1, OSCAR, DAPK3, APOLD1, DCTN6, CREBRF, REPIN1, SLFN5, MICAL2, RANBP6, ZNF641, DEK, MAIP1, SGSM3, KDM3A, RPL18, GCHFR, CPNE3, ATP6V1G1, TSPAN31, ZHX1, SHCBP1, RGS10, ZNG1B, MT-ND4L, KIF2C, CDKL5, CFP, H2AZ2, LACTB2, STARD13, SLC31A2, SIRPB1, BLVRB, TBCK, PTMS, SRI, THAP3, ZNF33B, NUCKS1, PIP4P2, HK3, TIPARP, CMTR2, UBE2C, FAHD1, CCDC186, LMBRD2, FTH1, NUSAP1, MYC, TMEM128, NPHP3, MECR, SEC11C, MINPP1, COX4I1, ZMYND11, DRAM1, GIMAP6, HPGDS, MXD4, ZER1, FAM162A, MT-CO2, CBLB, NME7, FKBP14, CDC25C, NDST2, ZC3H12C, TBC1D32, FMC1, SLFN12, HMGB1, SLC35B1, UQCR11, SAMHD1, ASB8, SMIM8, NRAS, TGFB1, MS4A4A, ADGRG3, CNPPD1, PANK3, CSTPP1, TASL, PRH1, ARMCX6, LRP12, COQ8B, GSTP1, INPP4B, CPVL, TP53INP1, IP6K2, NKAP, CRNKL1, TBC1D23, JMY, COMT, ZNF367, ACTR6, PFKM, POLR2K, NBDY, NDUFS8, SPTSSA, DNAJC3, CFL1, UPF3B, TOP2A, ATP1B1, CD82, ZNF827, BRIP1, STX4, CD2BP2, DVL3, WASHC2A, POLR1F, MCM4, UNC13B, GAPT, SWT1, RABGGTA, BET1, NMNAT1, LTB4R, RARS1, RPL32, MANF, DCTD, CCNG2, ISOC2, FAM3C, WDR45, HAUS4, RPS6KA2, BOLA3, TM2D3, KNL1, PPM1G, POGLUT1, SLC38A7, CD93, MRPL50, PSMD9, GYG1, PSMD10, G0S2, CLSPN, TOB2, ATF5, MT-ND4, GIN1, GPX3, CD36, FKBP1B, NAP1L1, VSIG4, DHRS4L2, TSPYL1, ODF2L, PPIL4, NDUFS5, G6PD, DPH6, ZNF420, ERG28, TBC1D10C, MSMO1, SLC4A7, MINDY3, UTP4, FRAT2, NDUFB8, GTSE1, HMGA1, AKAP9, IFT20, DEDD2, KIF18B, UBLCP1, IER5L, SSB, SERPINH1, PRC1, SGO1, TICRR, ANKRD50, HEXIM1, RPS8, PYGB, NKIRAS1, FUOM, TGFBRAP1, BTBD10, RPL8, ZNF45, BRCA2, BIRC5, MCM10, SAMM50, POLDIP2, TMEM63B, MT-CYB, SLC61A1, ACP2, AIF1, RDH14, TTYH3, PCDHGA10, KRAS, AQP9, RBAK, TRAPPC6A, CYB5R1, ARMC10, SRSF6, PDCL3, H3C2, TICAM2, CC2D2B, HUS1, SDHC, ZRSR2, NASP, EDC3, DCAF13, LMNA, DPP3, TRMT11, STOM, RNF187, SRRD, SLC17A5, MTFR1L, CRYBB1, OSTM1, RHBDD2, KNTC1, RRAGA, NAIP, PLOD1, ARL8A, RNF7, C1QA, RPL35, PHF19, CYBA, TM7SF2, FHIT, ARL2BP, TSLIG3B, TMX3, MRPS14, CRYZL1, BST2, SLC38A6, OPA3, SYNJ2BP, CDK9, SRGN, CD52, RPL37, RHOU, HAPSTR1, CBR1, MT1X, ACADSB, MCM3, POLR3A, ZBTB48, SH3BGRL3, FBXO38, DTD1, PIF1, TK1, MALSU1, PCBP2, UBFD1, PIGR, PDE1B, SPART, RCHY1, CCDC90B, PES1, CACNA2D3, RPSA, MYL6, PNPLA8, LGALS8, COX8A, CENPF, CDK1, ORMDL1, WASHC2C, RPS9, LANCL2, CDC26, TINF2, OPRM1, YWHAB, CALR, DPH3, DTNA, SERINC1, FSCN1, IMPACT, FASN, CKLF, SERPINB8, ALDH9A1, S100A9, YPEL5, MTHFD1L, RNF5, WDR48, SYT17, PFKFB2, MAGED2, PXN, TSPAN4, ZNF44, RMND5A, LIMS1, CALML4, RP9, FANCC, KLHL9, ANAPC10, ARID5B, CDC42, TMEM176B, DYNC2I2, UHRF1, MSL3, SCD, ITPA, CENPN, TMEM117, COMMD9, ELP2, FAM111B, HMMR, PCMTD2, SUCO, WDR76, FXYD5, PRR5, KCTD12, TMEM160, HS6ST1, TRPV2, DLD, ZNF518B, FURIN, PDP1, MT-ND6, KIFC1, CA11, C1orf56, DHRS1, FANCI, GLCE, ADORA3, TMEM42, FOLR2, EAPP, MGST2, SPATA7, VCL, CES2, TBPL1, CENPI, TMEM101, ZBED1, HIGD1A, CBX5, RPL18A, GCSH, LEPR, RAMAC, PRIM1, MT-CO1, RIOX2, HINT3, FAM13A, PRR11, MYBL2, DNPEP, EXT2, CCDC92, BORCS8, SIGLEC11, CCNI, KIF14, VIM, NCKAP5L, TMEM258, FABP5, NUF2, WARS1, BPNT1, H3C8, DERL1, G6PC3, MYEOV, MARCKSL1, RALGAPA1, PCLAF, RHOBTB1, SRRM2, HYOU1, OPN3, PEDS1, TOM1L2, PEX19, COX14, MMD, CHCHD7, CCDC107, OAT, DAD1, RALGDS, MSRA, GIMAP1, GON7, CENPP, SESN3, E2F1, LOXL3, TNFSF13B, SIGLEC5, SPAG16, FDX1, GBE1, RPLP0, EIF2S3, TMEM170A, MORN2, MAN1B1, TAB3, VPS13A, MMAB, CDC42EP3, KLF10, SIRPD, IFI6, TSN, TOMM22, RIOK3, FTCDNL1, GLIPR1, BORCS7, NOP10, ISCA2, EMP3, PBX2, PHF23, ZNF639, MCRIP2, CDC20, METTL14, TMEM35B, RAB3IL1, HACL1, SREBF1, EIF2D, ANP32B, PIK3R6, NCF1, ELL2, ACO1, ZNF428, DNA2, SMCR8, LMNB1, CENPK, STARD4, FLYWCH2, SP140, C3, HELLS, BAG6, PCK2, SLC9A9, LAMTOR3, MFSD1, SEPHS2, IPMK, TMEM135, NCSTN, HJURP, PDHB, GOLGA7, AHR, BBS7, TBCB, GPBAR1, SLC35F6, LAMC1, DYNLT5, TBCEL, MRC1, PLK1, CHST15, HDDC2, ATP6V1B2, SNX3, CRELD2, H2AZ1, FAM110B, GTF2B, CITED2, TMPO, PROCR, PDLIM2, MT-ND2, SNN, GNG7, PLEKHO1, RPS20, CCND1, SLC46A1, KIF3B, RMDN2, GMFG, S100A4, IFT43, RND3, PRNP, XPA, RPL41, KIF3C, PEPD, TOMM7, REXO2, ACTR8, PLTP, TMEM9B, PYGL, SEC61G, DDX60L, FAU, UBL3, RAB5B, PPP1R11, KIF4A, TMEM214, GALNT4, WBP2, SC5D, KDSR, TM2D2, PAPSS1, COTL1, DEPDC1B, TUBB, KLHL7, ASAP1, RRM2, PPARGC1B, SOBP, GTF3C6, RPS3, PFN1, UROS, MT-ND5, SOD2, CD163L1, CEP15, CETN2, SPRING1, BLM, SPICE1, SNAPIN, CDCA3, DTL, MYO10, PLAAT3, MT-ATP6, RPS21, PPP1R15A, ITGB7, BUB1B, CCDC88B, MKI67, MOSPD2, LRP6, DLGAP5, TCEAL9, BROX, PRKN, TRIM21, METTL6, FADD, MT-ND3, XRCC2, ADM, PITRM1, MCM7, RNF144B, TSFM, ACOX3, NBN, TTK, NDC80, NCAPG2, NIPSNAP1, APRT, TIGAR, BNIP3L, SPATA6, COXFA4, SEMA6B, EMC1, NOL9, RPL35A, NAPA, ATP7A, EMILIN2, BDH2, GPX4, RCL1, CD151, SLC35D2, SPSB3, ALG1, MEF2B, ELOA, HSPA8, NUDT1, SYNC, SCPEP1, ARRDC4, DECR1, RBM7, YRDC, UBE2L6, SGO2, P2RY6, SNX19, BUB1, MED10, CNTRL, COQ8A, MZT2A, PCCB, SEC11A, ARHGDIB, LIPA, ASF1A, UBA52, TRADD, CHORDC1, RPS14, IL4I1, CTSL, DLGAP4, BBS9, TARS2, SUPT3H, DHCR24, ETV1, AK6, ATOSA, CLCC1, MYO1E, USP11, BRCA1, C3orf62, APOOL, GCA, NPL, USE1, BLOC1S2, HDAC9, PIK3C2B, FCER1G, OGG1, ANAPC11, SPNS1, RAN, SLC35A1, CLPTM1, CHEK1, VAMP4, ANK2, IRGQ, RAB5A, APOBR, TNFSF13, ALKBH3, HNRNPD, SLC35A5, HBP1, TFAM, ABHD5, GADD45A, PSMD6, BCAP29, KDM4B, RIDA, CBLL1, BMERB1, EMC4, SESN2, ENTPD6, MTMR6, IKZF5, TKT, ERCC6, BEX3, GPR84, MPI, PUDP, ZBTB20, SLC20A1, CCL2, ANLN, RAP2B, TSEN34, MZT2B, SUPT20H, CYTH2, HS1BP3, BLOC1S1, MFAP3, CEP55, POLK, CIT, AP1AR, TSPAN3, CD180, KIF23, KIFAP3, STIL, HMOX1, TXNDC9, ESRRA, RPS15, AMACR, GASK1B, DIAPH3, IDH1, SEC22B, KRT10, INAFM2, CDC50A, SPAG5, HIF1AN, NEK2, CDCA8, DPCD, E2F2, NFU1, MCRS1, MKKS, MIA2, CEP104, MARCO, RNF44, CARD6, PRPF31, MT-ND1, SERPINF1, NCEH1, SRCAP, TUBA1B, SERPINB9, RIPOR1, CERS2, MTX2, TRIM23, NT5C3B, MRPL15, UBXN1, PON2, ASF1B, CORO1B, MIEF1, ASB1, WDR81, SEMA4A, ADCK2, MRPL47, RPS5, CDT1, COQ9, CPT2, HMGN1, ELAPOR2, PNPO, OSBPL1A, PYCARD, CD53, CATSPERG, DYNC2H1, TMEM70, FYN, LIG1, GLIPR2, SPC25, FCGR1A, UBE2Q1, ZSCAN25, S100A8, CALM3, TPMT, KHDRBS1, GFM1, UBE3D, FAM151B, ARPC1B, ABHD16A, CD163, RNASE2, DHX40, TIMM17A, KDM4A, XXYLT1, B4GALT7, CTSC, CYCS, CYP51A1, EIF4G2, IFT54, SLC9A7, VMA22, CKAP2L, TROAP, VNN2, CNNM2, MAGED1, ABCF3, MPHOSPH6, TRAPPC2, BLNK, OTUD5, FHIP1B, NPM1, ZNF846, MBTPS1, TCN1, ARLN, AKAP17A, CENPM, BRMS1L, CD40, OCEL1, SDHAF3, WEE1, RGS14, ABCC5, ACAD8, MELK, RPS16, RFK, ALOX5AP, SUPT7L, ORAI3, SYNE1, BLOC1S4, MYD88, MED6, ULK4, CDCA2, KIF11, MT-ATP8, CBX4, HMGB2, DNAJC16, TMEM126B, KMO, IDS, SMPDL3A, ITM2C, SAMD9, ZFAND2B, IDH2, HINT1, SMC4, LSM1, HMGCS1, CRBN, SQLE, MAP7D3
Column: 44477_2025_2_MOESM2_ESM.xlsx-iMGL4_ctrl-Gene

Paper: PMC12310243 (part 1 of 3)
